Paper: PMC13581290
Source: Rummagene, which extracts columns of genes from supplementary tables. Genes are given as human symbols even where the study used another organism, and not in the table's order.

Column: elife-109886-supp3.xlsx-Sheet1-AKTK
Genes (13): CTDSP1, RO60, ACO1, MCM7, POP1, PDSS1, TRIM21, MAK16, PTK2, TRIM3, ABCC3, FAT1, DCLRE1A

Column: elife-109886-supp3.xlsx-Sheet1-AKSK
Genes (10): NOP14, ACO1, PEX14, DNA2, VPS18, CD8B, CACNA1A, PIF1, RBFOX2, CLN3
